Paper: PMC7125149
Gene lists read by software from the paper's tables and supplementary files (Rummagene). Names were converted to human gene symbols, whatever the organism studied; row order is not kept.

Column: 41467_2020_15412_MOESM4_ESM.xlsx-Translat_derepressed_at_E16-Unnamed_0
Caption: list of differentially translated mRNAs at E16 with risk genes for NDDs in the DDG**2**  Supplementary Data 2
Genes (60): ACBD6, AIMP1, ALDH4A1, AP4M1, ARSB, ATRX, CBS, CCDC22, CHD8, CIC, COA5, COG4, DAG1, DBT, DCAF17, ERCC5, ERCC6, ERCC8, FKTN, GABRA1, GALC, GM2A, GNPTAB, GRIN1, HRAS, HSD17B10, HUWE1, IGBP1, KDM5A, KMT2A, MAOA, MASP1, MED12, MEF2C, MMACHC, MYT1L, NAA10, NDST1, NDUFV1, NPC2, PDHA1, PEX19, PEX6, POMGNT2, PPP2R1A, PRSS12, RAB39B, RALGDS, RNF113A, SLC17A5, SLC22A5, SMARCA4, SOS1, SURF1, TMEM67, TRAPPC11, TSEN2, TSEN34, USP9X, ZNF526

Column: 41467_2020_15412_MOESM4_ESM.xlsx-Translat_derepressed_at_E16-Unnamed_2
Caption: list of differentially translated mRNAs at E16 with risk genes for NDDs in the DDG**2**  Supplementary Data 2
Genes (59): ACBD6, AIMP1, ALDH4A1, AP4M1, ARSB, ATRX, CBS, CCDC22, CHD8, CIC, COA5, COG4, DAG1, DBT, DCAF17, ERCC5, ERCC6, ERCC8, FKTN, GABRA1, GALC, GM2A, GNPTAB, GRIN1, HSD17B10, HUWE1, IGBP1, KDM5A, KMT2A, MAOA, MASP1, MED12, MEF2C, MMACHC, MYT1L, NAA10, NDST1, NDUFV1, NPC2, PDHA1, PEX19, PEX6, POMGNT2, PPP2R1A, PRSS12, QARS1, RAB39B, RALGDS, RNF113A, SLC17A5, SLC22A5, SMARCA4, SOS1, SURF1, TMEM67, TRAPPC11, TSEN2, USP9X, ZNF526

Column: 41467_2020_15412_MOESM4_ESM.xlsx-Translat_repressed_at_E16-Unnamed_0
Caption: list of differentially translated mRNAs at E16 with risk genes for NDDs in the DDG**2**  Supplementary Data 2
Genes (61): AFG3L2, AP4S1, BBS9, C12orf57, COG7, COX14, CSTB, DPM1, DPM3, EOMES, ETHE1, FGFR1, GALE, GNB1, HACE1, HEXA, HGSNAT, HYLS1, IDUA, KRAS, MAP2K2, MCCC2, MGP, MICU1, MID1, MMADHC, NDUFA1, NDUFS4, NGLY1, OBSL1, PAFAH1B1, PDCD10, PEX2, PEX7, PIGO, PIGT, PRMT7, PSAP, PSPH, PUF60, PURA, PYCR2, QKI, RABL6, RNASET2, SC5D, SCYL1, SETD5, SLC46A1, SMARCE1, SMPD1, SRD5A3, SUCLG1, TMCO1, TMEM70, TSEN34, UBE2A, UQCRQ, VMA22, WWOX, YY1

Column: 41467_2020_15412_MOESM4_ESM.xlsx-Translat_repressed_at_E16-Unnamed_2
Caption: list of differentially translated mRNAs at E16 with risk genes for NDDs in the DDG**2**  Supplementary Data 2
Genes (58): AFG3L2, AP4S1, BBS9, C12orf57, COG7, COX14, CSTB, DPM1, DPM3, EOMES, ETHE1, FGFR1, GALE, GNB1, HACE1, HEXA, HGSNAT, HYLS1, IDUA, KRAS, MAP2K2, MGP, MICU1, MID1, MMADHC, NDUFA1, NDUFS4, NGLY1, OBSL1, PAFAH1B1, PDCD10, PEX2, PEX7, PIGO, PIGT, PRMT7, PSAP, PSPH, PURA, PYCR2, QKI, RABL6, RNASET2, SC5D, SCYL1, SETD5, SLC46A1, SMARCE1, SMPD1, SRD5A3, SUCLG1, TMCO1, TMEM70, UBE2A, UQCRQ, VMA22, WWOX, YY1
